Paper: PMC7064968
Source: Rummagene, which extracts columns of genes from supplementary tables. Genes are given as human symbols even where the study used another organism, and not in the table's order.

Column: ALL-75-370-s003.docx-0-Gene_Symbol
Caption: all the differentially expressed genes that met the FDR criteria are shown in Table **S4**  Click here for additional data file
Genes (259): ABCA13 ABI2 ADAM12 ADAM8 ADRA2C AGAP6 AHNAK AK9 AKAP9 ALCAM ALDH3A2 ALOX5AP ANK3 APP ARGLU1 ARHGAP39 ARHGDIB ARSD ASAP1 ASH1L ATP2A2 ATXN2 B4GALT2 BACE1 BANP BCLAF1 C7orf57 CAMKK2 CD44 CDKL1 CDKL3 CELSR1 CEP192 CEP290 CEP57 CEP89 CEP97 CFAP157 CFAP43 CHD6 CIRBP CLCN3 CLMN CLSTN1 COTL1 COX20 CREM CSTF3 CTTN CXCR2 CYP4X1 CYTH4 DAAM1 DDX17 DIP2A DNAAF9 DNAH1 DNAH5 DNAH6 DNAH7 DNAJC9 DPEP1 DSP DYNC1H1 DZIP1L EEF1A1 EFEMP1 EFHC1 EMP2 EPB41 EPRS1 ESRP1 EXD2 EYA1 EZR FAM149A FBXO11 FERRY3 FGF18 FLNB FZD6 GCA GMFG GOLGB1 GPBP1L1 GPM6B GSTM4 GTF2I H1-5 HEATR1 HECTD1 HIPK3 HMGA1 HNRNPDL HNRNPU IARS1 ICAM3 IFT80 IGFBP5 IL5RA INSR ITGA5 ITGB8 JAML KANSL1L KHDC4 KIF21A KLHDC10 KMT2A LATS1 LCOR LCP1 LINGO3 LMLN LRIG1 LRIG3 LUC7L MAGI1 MAP1LC3B MDN1 MED31 MLLT10 MNDA MRI1 MRPL12 MSH6 MXD1 MYNN MYORG NAMPT NEK1 NEK5 NFAM1 NFIA NPHP1 NR2F2 NT5DC1 NTN1 ODF2 ODF2L OFD1 OGT OPHN1 PACRGL PADI2 PCM1 PER2 PHIP PIK3C2A PIK3CD PLCB4 PLCH1 PLEKHA5 PNISR PPIL6 PPP3CB PREPL PROSER3 PRP4K PRRC2B PTAR1 PTCD3 PTGS1 PTPN6 PUM2 RAB28 RABEP1 RAC2 RAF1 RBM12B RBM39 RBM6 RBPMS RCOR1 RETREG1 RFX3 RGS10 RGS2 RHOG RIBC1 RIT1 RNLS ROPN1L RPLP1 RPP38 RPS21 RPS6KB2 RRM1 RUFY3 RXRB S100A4 S100A8 S100A9 SANBR SETD2 SHB SLC11A2 SLC25A37 SLC25A39 SLC2A3 SLC35A3 SLC41A1 SLC60A2 SMARCA2 SNAPC3 SNCAIP SON SORT1 SPG11 SPSB3 SPTBN1 SRGAP1 SRGN SRSF7 STAM2 STEAP3 STK36 STXBP2 SUGP2 SUGT1 SUN1 THSD4 TJP3 TLE3 TMEM150C TMEM181 TMEM234 TMEM245 TNFRSF1B TNFRSF4 TPP2 TPR TPSAB1 TPSB2 TSGA10 TTC14 TUT7 UBE3B UBN2 UFSP2 UQCC5 USP34 UTRN VNN2 VPS13B VPS13C WDFY3 XPO1 XPOT ZBTB20 ZC3H6 ZFP36L1 ZFYVE16 ZKSCAN1 ZNF562 ZSCAN5A ZXDC ZYX ZZZ3
